Paper: PMC7678849 (part 7 of 8)
Source: Rummagene, which extracts columns of genes from supplementary tables. Genes are given as human symbols even where the study used another organism, and not in the table's order.

Column: 41467_2020_19579_MOESM10_ESM.xlsx-Sheet1-Unnamed_13
Caption: biological repeatability tests to investigate the genome-wide O-GlcNAc loci (Supplementary Fig. 8 and Data **7**)  Supplementary Dataset 7
Genes (2358): BMF, KLRG2, ASPSCR1, ARL5C, UBE2A, GEMIN7, BRD9, TSNAXIP1, LIG3, SLC24A4, RPL5, CAPRIN2, RNF19A, ZNF668, VEGFC, SPTBN4, ARHGEF10L, TMEM44, CDKN1C, ITPRIPL2, AUNIP, PIK3R3, NUP210, ITPKA, SLC51B, MKNK2, PDE4DIP, UQCC6, VAMP4, FLOT2, MAP2K2, GPR151, METTL26, TRNP1, SEMA3C, PPCDC, WFIKKN1, ARHGAP23, MYO1E, TBCCD1, NFE2L1, DHX33, PODXL, CIDEC, ZBTB7B, ABAT, HJV, FOXQ1, NUP85, MANBAL, FBLN1, C20orf203, SMCO1, SLC7A5, GPT2, VXN, DDX28, SHC4, HPD, SLC50A1, TARS2, TMEM14C, SNX27, USP3, TAB1, KRAS, MAPKAPK5, AZIN1, NPTN, TNNI2, DNAJC6, FAM167B, NOL3, TMEM266, CTSO, ABCA2, RANBP9, SH2B1, FKBP5, SMARCA4, TMEM82, TAGLN2, CXCL8, ZFTRAF1, DUSP12, DNM1L, AMZ1, ATF1, SURF1, KCNN3, UBXN6, CBLB, PLIN4, B2M, ULBP3, ZFP36L2, ADAMTSL4, MATR3, MISO1, AAAS, ZNF341, FAM171A2, TPGS1, PDIA4, H2AC12, STMND1, GALR3, MMP2, AP1S1, TNK2, TATDN2, SLC41A3, TRIO, TMEM242, NHSL3, PER1, TFAP2C, FOXC1, MEMO1, VPS36, FRYL, AP3S2, CATSPERG, CDKN2C, FCGR3A, KMT5A, ARPC3, MED16, TRERF1, OGDH, AKAP1, ADCY5, ADAMTS16, PPM1L, LOXL4, TRIL, SLC2A7, H3C10, RUSC1, H4C5, TBX21, OSBPL3, LINGO1, NFKBIA, TEX44, GNG12, S1PR4, PTP4A1, SLC16A3, SEC61B, GGNBP2, SAR1B, POLG, ABR, TRMU, CRELD1, ATAD2, DENND3, HOXB8, TMEM50A, POU2F1, NQO1, JARID2, ZMPSTE24, CAVIN3, GMPPB, SGK1, TUBA1C, CREBBP, ZSCAN25, RNF187, SPIC, TEAD4, ATXN1, RBBP5, SMAP1, MTCL2, LDLR, ASB6, RIPK4, ACSBG1, CCDC174, CCN6, ADGRG3, PHF19, SBNO2, ASIC1, ZNF624, PDF, EXOSC2, CRP, SP3, NUDT5, PPP1R12B, S100A2, MYC, P3H4, TNFSF9, AP5Z1, POM121C, RPL19, SYNM, NUP155, LETMD1, TIFAB, LASP1, UQCRHL, RNF213, C6orf132, TM2D3, BCOR, ZBTB17, MBOAT1, SOS1, CRABP2, PPL, PLPP7, MT1A, SOX13, MALSU1, RAB5A, ZBTB40, NIPAL3, ECI2, SLC30A7, SMIM1, DNAJB2, C21orf91, SLC39A3, ZNF778, ZNF706, FOXM1, ATP8B2, PFN1, SFXN1, HSPB8, CPLANE1, PPP4R3A, RFFL, UQCRC2, TTC33, MLLT1, ISLR, FAM241A, RGS3, CBX2, H1-2, ANP32E, FRS2, ADM, CHRAC1, NEURL1B, TNFRSF1A, MYL6, HOXC11, FAR1, ZBTB4, DCAKD, LRRFIP1, SYT13, EPAS1, GRID1, GPSM1, GNS, ANTXR1, MEF2D, NAPRT, BCAR3, TRIP13, DUSP5, NNT, ST3GAL4, C9orf50, PTMS, DNAJC5B, IL34, CEP63, ECT2, ESRRB, SPATS2, CHD4, MOB4, NETO2, MT1E, H1-4, C14orf132, IER5L, PTPN1, SPDYE1, ATP8B3, SEMA4B, PI4K2A, SIX3, PARPBP, CENPS-CORT, NRROS, ATXN2, PGPEP1L, BTD, MBNL2, DSP, SERPINB12, COPG1, PKM, IGF1R, RPL26, ARHGEF16, EGLN1, TVP23B, HABP2, SNX32, TMC6, H2AC7, FCHO2, HMG20A, SH3GL1, TBC1D3, TUFM, SUMO2, CFAP20, ATOH8, SFTPB, DNAJA2, FPGS, PTPDC1, MFSD12, TMEM101, RNF135, MINK1, COPZ1, SH3GLB2, SCAND1, SETD5, PHPT1, DPP9, DHRS3, NEK2, STMN1, CNPPD1, RIPK1, DNMT3A, SNRNP48, EPB41, NFAT5, RPP25, TFCP2, DNAJB6, WNT10A, GADD45B, DNAJC22, VRK2, JDP2, ZC3HC1, SNX29, CPN1, TRIP4, CIB1, PSMD4, MCF2L, ABCB9, TEX46, RC3H1, GAP43, MESP1, GSN, H4C9, MMEL1, GPRIN2, RNF14, TMEM184A, FBXW5, ZC3H7A, NCBP2, C5orf34, GOLIM4, NFE2, LDB3, DCAF10, PTCH1, CACNA1H, GRM7, BMP7, ORAI3, SOCS3, USP48, PHF23, TRABD2B, U2SURP, SLC30A2, PITPNM3, GUSB, ARID3B, IMPA2, ZNF592, TMEM94, PLPP3, SURF4, RSL1D1, SUB1, ZNF622, SH3BP5, CLDN4, SACK1D, FOXH1, HECTD4, RBFOX3, MRPL40, H2BC15, SLC33A2, NBPF10, ACOT7, PDCD6, RPS19BP1, PGAP2, RPL37, CD63, FOXO3, CLPTM1L, PLPP6, FAM8A1, RHOT2, MPP3, DONSON, APBB2, CCNC, IL3, SCHIP1, TREH, MTMR4, SCUBE3, P4HA2, SLC61A1, HPS6, PINX1, SLC48A1, MIER1, RPS23, ZNF366, PFDN4, C9orf57, S100A10, CCDC102A, ISG20L2, UBE2D2, SMIM24, STK11IP, ZNF623, YBEY, GLRX2, CTBP2, BMP1, CAGE1, KRT81, TEX22, NCOA3, FLVCR2, CLMP, GFPT1, NR1H3, PYY, CAV1, LTBP4, KAT6A, POC5, RABGEF1, ZNF768, SP4, ZNF703, THUMPD3, NUF2, OR6S1, CAPN7, ITGB7, SLC6A18, ATP2C1, TRNT1, GALNT15, SOX4, NME1, ZBTB7A, SARAF, WDPCP, SLC38A2, ICE1, COASY, MTMR12, ADSS2, VAC14, ITCH, RCCD1, NYAP1, NCOA2, SEMA3B, ABT1, RNF40, TIGAR, STK38L, GADD45A, ANKRD31, ZNF740, SCAF11, ZNF487, DLG5, RPUSD1, PIK3CD, ANAPC5, DIP2B, FANCC, ITPR1, TMEM267, TBX18, GOLGA7B, TAS1R3, OPRD1, EGFL6, TMCO1, UNC13D, CD7, ARL6IP1, PDGFRB, PLEKHG4, HTR1D, CSK, AK2, KLHL20, PTGER4, IMP3, JAGN1, MED4, SYCE2, NOL4L, PLIN3, DDN, SUPT3H, HTR5A, SLC35B2, RESF1, ELMO1, CACNG4, AP4B1, FAAP20, NNMT, C1QC, ETAA1, AURKB, SH3BGRL2, MTHFS, PTPRO, ABHD17A, KLHDC4, SLC14A1, SMARCC2, TMCC1, SLC9A3, PCSK9, FES, BMP6, AGPAT4, AGRN, LOC389831, CERS2, KLHL15, TOR1AIP1, ACE, DNAH5, FADS3, DCAF11, VMA12, COL22A1, C14orf180, PITPNA, LMX1B, MTF2, IL6, ARRB2, MUC6, GPR132, EGFLAM, BOLA3, MLC1, PPIC, HAGHL, RPS26, SYNPO, WNT16, GALNT6, NOP10, FOXK2, MB21D2, CENPX, ACYP2, PRSS21, TPST1, PEX12, STPG4, DDX55, CCDC33, HIP1, SPOCD1, TUBB4B, PIK3C2B, CLXN, NLRP1, S100A9, SQSTM1, GJD3, TPPP, RNF112, TOP1, CIPC, AGPAT2, DHX8, PARK7, ZFP37, PTPN3, RFX1, RNF220, DDX23, DHRS7C, PHLDA1, CNOT1, CYP2J2, TUBA1B, GAS1, TBX3, RAB11FIP3, TRIB3, EEF2K, LRRC20, PDE4A, GRPEL2, ARRDC1, TMEM92, FDFT1, ABHD5, AKAP10, USP42, DDIT4, ATF3, CFAP100, MPG, TIMM22, GLTPD2, KMT2B, CBX7, PPP1R21, NFATC2IP, PMVK, OPN3, KIF17, SPRED2, HNRNPLL, LMAN1L, BEND3, CSDE1, HDAC7, PHKG1, DDX60L, RUVBL1, ID1, CDC73, GBA1, INAFM1, HSPE1-MOB4, NDOR1, SERTAD1, CARHSP1, GHITM, TTC7B, POP7, PTPA, CHRNA5, PALM, ELANE, FBXO21, CSF3, COG8, ARHGAP8, SGMS1, CIRBP, TIMP4, MAGI1, ZNF692, COX5A, SHC1, NUFIP2, ETS2, CTDP1, KLF16, EXOSC4, TM4SF1, SCAMP4, WSB1, NES, EPHA4, CD276, SCCPDH, CYP26B1, DDX3X, ADAM11, ALMS1, NDUFS6, KITLG, TMEM38B, HMG20B, PSRC1, MAB21L3, GPR20, JMY, HIGD2B, HEY1, ENTREP3, GPR84, CYB561, YARS2, PDS5B, TICRR, SPECC1, EGFL7, ZFP36L1, MYH3, KLHL21, PCNP, TGOLN2, SEC14L1, AP3B2, CREB3L1, RCOR3, DECR1, SENP5, IZUMO4, POLR3E, ENO1, H2AC4, CCN4, REV3L, H4C8, CAMK1, BRIX1, FAM229A, CTDSP2, SEMA4A, BRF1, BASP1, PSMF1, PDE4B, DEK, SIVA1, PTGIS, SH2B3, ZCCHC24, NRDE2, RAD9B, MICALL2, SIX5, RNF224, ZSCAN2, LRIG3, ZNF425, PPDPF, NDRG1, TNS2, MIEN1, CRYAA, BCL10, SMARCD2, VAMP1, HSD3B7, KCP, NFIB, TENT4A, AEN, ERCC4, ATP5MJ, ADPGK, GBX1, NSFL1C, LMF2, STRA6, RIBC2, DNAJC19, NUDT8, LIMK1, MACIR, SHARPIN, CRADD, STX1A, KLF13, COQ5, EFNA3, HOXC6, DDHD1, TNS4, SLC25A19, NCBP3, H2AC15, CALY, PYM1, ZC3H14, MLEC, UBE2O, STOML1, TAT, KLF17, SRGAP1, FOXA2, ZNF687, ABHD8, MRC2, WDR53, ASF1A, SPAG1, NPR3, PRMT3, VAPA, CDYL, EPHB4, THAP1, TAF15, TRAPPC6B, ARHGAP1, ATP9B, DLGAP1, YBX2, C2orf42, HM13, CLIC4, IGF2BP2, ATXN7L3, ISL2, RREB1, CCNL1, NELFB, CALM2, VGLL4, FOXL2, CDC42EP1, CRTC2, CAMSAP3, HES1, SRF, ARHGEF12, ASAP1, IL17REL, BNIP1, ARHGAP18, ZSCAN31, ARSB, RAB14, AURKAIP1, DRD3, PRDM1, BCAR1, STPG1, PALLD, SLC3A1, OR1M1, PPP1R3G, TAFA2, GSPT1, HTR6, DET1, DPYD, FBXL16, NUDCD3, TTF1, DGKA, NOM1, METTL6, TACR2, NET1, ZFP1, TLE2, NFIC, FAM174C, SPPL2B, KLLN, IREB2, SPNS3, C3, DNAJB12, SREK1IP1, LGI1, PDE7A, MATK, SLC1A2, CDCP2, HMGN2, TBC1D13, CRELD2, PURB, NTSR1, SSR1, ATN1, KLHL8, FBXO36, ANTKMT, CTNNBL1, TNFRSF21, H2AC20, PLEKHO1, RIPK2, SLC45A1, H2BC11, SORBS3, SPHK1, ZBTB45, CRBN, ABL1, KLF9, ACOX1, RARS2, ALDH9A1, WNT5A, LPIN1, GTF2H5, FAM227B, PTPRJ, RIN3, EXD3, FABP6, KIFC3, LRRC8A, MED13L, NCR2, MEOX1, AHNAK2, DDX59, C2CD5, BAIAP2, EFHB, TUT1, C17orf67, THUMPD1, C12orf71, BDH1, UBE2J2, DAP, PTDSS2, RAB11FIP4, SLC12A7, LAG3, PKP3, HIVEP1, EN2, KDELR1, GDF15, GABPB2, P4HA1, PKP4, PDGFB, PTPRS, CDIPT, PTBP3, MRPS28, S100A16, R3HDM4, ARID1B, SEC61G, GPR37, PGLS, CTRB2, LAMA5, MMP19, EIF4A2, RRAS2, FA2H, VPS33B, SNX33, BAZ2B, RHBDF1, PLCG2, DHX35, PHF2, HNRNPA0, GKAP1, NAA35, KCNT1, C1orf56, GLB1L2, ZNF217, SLC9A1, ZBTB35, MAZ, MESP2, ST14, TOR1B, CDK17, DCK, UACA, OSGIN2, ABCC12, HYDIN, C1QTNF3, PALM2AKAP2, TRIB1, NUCLEOLIN, E2F3, SLC9A7, NPBWR2, SLC6A15, RBM28, BMS1, ELOVL6, ANKRD40CL, ZBTB37, ISG20, SKAP2, SCO2, CYP2W1, ELMOD2, SECTM1, FBXO43, MCCC1, SLC29A1, PLK3, COX7A2L, LIAT1, PGBD1, MAP1LC3C, CLK3, CELA3B, SMIM29, EMG1, ASB13, KCNJ16, COX20, RFX5, EXO1, PIM3, ALDH5A1, KIF27, SYCP2L, EYA4, WDR70, CHCT1, TNFSF15, TCTN1, SCMH1, CTDSPL2, SENP1, TNPO1, SCUBE1, NR4A1, NCOR2, METAP2, HNRNPR, ARPC1B, GDPD3, HAGH, TRA2B, RABEP1, HIPK1, SH2D6, LIN28A, NPFF, JSRP1, NCEH1, RIPOR1, NCOA5, ASTL, IER2, DAND5, ARHGEF19, FZD1, CDCA4, FMC1, CNBP, NR3C1, DIPK2A, CIAO3, SLC28A1, ZNF558, EMC3, OXCT1, PKMYT1, KAT2B, RAB4A, XRN1, PREP, PIM1, STK38, MYBL1, EIF2D, ASIC2, VPS13B, CRIP2, ADO, CDK6, FITM2, CPTP, MDM4, SLC25A29, METRNL, OTUD7B, WNK1, WNK2, SRSF7, EFNA1, H3C2, SORL1, SIN3A, VTA1, ZC3H3, SLC4A3, GRIA4, SPMIP3, PAPPA, PRR14, AKT3, MUCL1, WNT6, LGALS3BP, TJP3, CROCC, TPD52L1, MTERF3, CRIP1, GNG11, ZNF219, LRRFIP2, MLLT6, VIPR2, COL15A1, TRAPPC3, NEGR1, NSG2, MYO10, EPN3, YIPF3, VEGFA, ENGASE, ADTRP, TAX1BP3, USF2, SPEN, TOMM6, TPRA1, NUB1, SCRT1, H2BC21, SCGB1C1, GCNT3, RALGPS1, HSPBAP1, PIK3R4, WHAMM, PET100, LRRC8D, TARS1, AEBP2, PRPF38B, ZNF398, UBQLN1, UPP1, SESN2, CSRNP2, SEMA4F, GLIPR1L2, SLC38A10, MRGBP, FAM50B, PHF20, B3GNT7, SLC16A1, TPCN1, ARNT, AMOTL2, ADCK5, CNGA2, SP2, GATD1, IRF2BPL, AP2S1, NFYC, FOXK1, KHNYN, STK3, MYLK, PHLDB2, GK5, RRM2B, ISLR2, HPDL, PACSIN3, CHSY1, NPTXR, EIF3G, RAB11FIP5, PITPNC1, TOP3B, LARP1, EIF2AK1, LCN12, BHLHA15, DAPK2, CITED4, CBX1, PTK2, MET, COMMD4, TNFAIP3, EXT1, CYSRT1, DDX19A, PRSS8, SEC22B, L3MBTL1, OSMR, VCAN, BBX, SEC24A, TGIF1, BHLHE40, SRL, TMEM87B, TRIM7, APH1A, MCL1, PSCA, MRM1, REPIN1, KRT86, ISY1-RAB43, RPTOR, MRPL28, KIF2C, HIP1R, SERBP1, KRT8, NADK2, TFAP2A, TRA2A, TBC1D16, CAPN15, SH2D3A, HRH3, NRTN, CSNK1G3, CDR2L, KLF4, RAB3IP, PTPN5, L3MBTL2, ADSL, WNT3, SNRNP27, CNTRL, ELF2, RFT1, ARMC5, RNH1, CSAD, PLCD3, PTK6, TM4SF20, UPK3A, POLR2C, SH3TC2, AKAP13, AGO4, OAZ2, RBM19, EML4, FOS, SRRM1, CHCHD5, RSAD1, PXDC1, NDUFS3, DNAJC21, CATSPERQ, FSTL4, ATPSCKMT, AZIN2, CTDSP1, CSTPP1, DNPEP, CDC42EP4, SYT15, PIP4P2, FBXW4, LRRC74A, SLC17A5, SNX9, EIF4B, WDR25, HS3ST3A1, AQR, ONECUT3, VWF, SMIM8, TBC1D3B, ADAM15, AQP2, YJU2, RBBP6, ICOSLG, PANK1, MAPK8IP2, KLHL27, DEXI, H3-3B, UBE2I, ANXA2R, CEBPE, SIK1, SFXN3, SMPD1, KRT18, SP1, IGF2BP3, CHRNE, AMIGO2, PRRC2B, CARMIL1, ASPG, CCDC77, SNX30, PKNOX1, DPM3, VWA1, CDK5RAP2, RBSN, FEM1B, CCN1, REL, TPRN, SIX2, SREK1, AHSG, SYNC, RAF1, SLC38A1, ZMYND8, CWH43, SOWAHD, NAV2, PPARG, H2AC21, COL12A1, CTH, ENTPD2, SLC25A39, GPRC5C, QTGAL, MEGF6, CCM2, ZYG11A, REXO1, RTN4, MRPS23, ULK1, N4BP1, LMTK3, C15orf40, DPP8, ALDH3A1, H2BC13, H2BC18, SMARCE1, RPS24, PROB1, MAFB, TTLL6, MAPK1IP1L, DAB2IP, CERS5, RNF7, MYL10, MUC16, B3GALNT2, CDC25C, CENPO, MNT, BLM, PGBDF, HOOK2, RPL7L1, CYP11A1, TSEN2, CPE, PTP4A3, CBFA2T2, IFIT2, TPM3, BSND, TBP, ADNP, FAM167A, CLDN23, ALCAM, FOXS1, ANKRD33B, EPC1, TBC1D5, PDZD2, SMUG1, BTBD8, BACH1, MPRIP, GAS7, CRLF3, FASTKD3, RHBDD2, VANGL1, CACNA1B, KAZALD1, RNF223, SLC37A1, POLR3K, PDP2, CAPSL, LPIN2, ZSCAN9, SERINC5, MECR, SRXN1, RABIF, DDX46, TRH, POU6F1, IL36R, ELMO2, RPRD2, HCN2, GRB7, MYL2, CYB5B, CA5A, BSDC1, VHL, ELF4, TEX47, ANAPC16, ADGRV1, RALA, ILF2, TRAPPC9, DST, GRAPL, PHYHD1, NME4, CMBL, MYO1G, SHF, PCDHGA1, RRP1, SLC12A3, NOCT, RBMS3, GSDMC, IQSEC1, CTNNBIP1, CYREN, PSMA6, PRR5, HMGA1, GRTP1, SMYD2, ZNF385A, NOTO, POGZ, AP2B1, MTX1, IQGAP3, PLEC, XTBD1, TMEM250, ESYT2, PITRM1, ZNF770, C19orf25, MUC2, RRP8, EIF1, KIF7, SUMO4, TRIM25, KDM5A, UEVLD, RPS27, UBE2T, LDB1, LMNA, CHD9, ANPEP, ID4, MCUR1, MOB3A, ZKSCAN8, FMNL1, AHCY, AHRR, ADGRG1, HOXC10, ACTR3B, ENPP3, PRDM10, SNU13, RICTOR, ARL6IP4, ACOT9, CERK, THBS2, RBX1, RSPO2, MPZL1, RAB3D, FLII, PACSIN2, PSMC2, ACTRT3, HAAO, EDN2, CLTC, PILRB, PTPRF, C1RL, PARP10, SLC29A3, ZNF786, PIGQ, PRLH, RPL23, DVL1, MKRN3, ANKRD33, PPM1B, MUC1, NSD1, HERC4, MCAM, CDC42BPB, PCYT1A, SCARB1, RIIAD1, SHISAL2A, HSP90AA1, NADK, H2BC17, ZNF652, DPY19L1, VSIG10, TBL3, EDNRA, CCNDBP1, GLP2R, CACNB3, SEC13, TRIB2, ASH1L, PRTG, CPN2, S100A6, PATJ, TMEM45B, STK10, REXO4, PIERCE2, NEMF, KIF22, ZNF76, PRPF40B, TP53I3, LIFR, B4GALNT3, CXXC5, TNFRSF13B, HIVEP2, ALDOA, SLC27A4, ACTB, CNN2, TTBK1, VPS45, RPN1, P2RX3, ANKRD2, NUTM2A, TFEB, PLAU, CCDC34, PTGDS, TSPAN2, PTPN21, NR6A1, CNPY2, AP4E1, KRT78, SKP2, ALG10B, ITGB4, GSDMD, SERPINE2, FMN2, ARPIN, AGO2, LARP4, TSKU, C17orf75, PDE8A, TMEM114, KCTD11, WNT10B, EPHA2, FAM53A, AMN1, MRPS27, GPR142, FBN1, H4C12, ADAMTS5, ASXL1, LY86, SRRM3, STARD13, DPP6, DCTN6, H4C3, FHIP1A, AHDC1, ELOVL1, INSR, BARX2, CD9, SLC39A1, TEFM, ANKRD28, HMGB1, CHP1, INTS3, LSM5, PRKCE, TOB2, BMPR1A, HCN3, JRK, TRAFD1, HSPB7, CPSF1, PEG10, PFN3, RHOF, CSNK1D, MYOZ3, LLGL1, PIGO, HCFC1R1, PCNX2, KMT5B, KDM5C, SLC1A3, LRRC40, KCNS1, CDKN1A, CAMK2G, LPP, CBY3, TRIM38, RNF145, HMGN4, FOXN2, MYNN, EZH1, MUC4, MCM7, PMPCB, ASB4, MBLAC1, IFT88, TNRC18, EPB41L1, ZNF205, NINJ2, GPIHBP1, PSMD14, STKLD1, CORO2A, FNDC10, NPY4R, B4GALT7, WNT3A, STYXL1, TMEM9B, TNKS2, ATP5F1D, NRDC, HRH2, TSPAN32, RAPGEF1, PSMC1, TCEA2, LATS1, P2RY6, GNG7, P2RY11, PDLIM7, H3C1, ERG, WDR54, RSPH3, TRPM5, LACTB, CDHR3, ZNF696, UBAP2L, BDKRB1, FAM220A, USP25, DBNDD2, ACAP2, IPO7, DEPDC5, ZFAND2A, TMEM41A, SIRAL2, FRMD6, F2R, PDE10A, PITX1, TTYH3, RXRA, RER1, FBXO22, KPNB1, RUBCN, SMAD2, DGAT1, BTBD2, AGAP3, YEATS4, CELSR1, TMSB10, TBPL1, CBX4, RBM12, CUX1, CTTNBP2, RAPGEF3, TARBP1, TCTN3, PCYOX1, DLGAP4, ACSF3, STRN, WDR47, AGBL5, KRT80, THEM4, FBXO11, OSBPL11, TMEM45A, SLC25A33, KCNQ1, CCDC6, PLCH2, LRRK1, UBE2Q2, PRSS48, PREX1, PHYH, OSR2, TGDS, DLX2, BAHCC1, HDAC10, SBK1, KIAA1755, SLCO3A1, VPS72, EEF1A1, MPHOSPH8, CACNA2D4, ATR, GRIP2, LSP1, KRABD3, CDV3, AHCYL1, MICAL2, OTULIN, LIN54, HAPSTR1, MEF2A, FRA10AC1, DENND2B, RAD18, AGFG2, EEIG1, TEF, LAMC1, ANKRD9, NENF, SULT2B1, HLCS, PRKD3, HSPG2, TMEM67, CALCOCO1, CPAMD8, COA6, FAM13C, SSBP2, AAR2, ACBD4, STAG1, FSCN1, MSLN, TCF3, RPUSD3, INSIG1, RAB40C, PTPRN2, CRTC3, PRKAG2, HS3ST2, MNX1, LHFPL4, PFDN1, SHISAL1, COL27A1, AOPEP, PEMT, STK11, RIPOR2, ZMIZ1, ZNF385D, CPNE8, ACOT11, SSTR5, ARL8B, STX16, ANO2, DUSP1, TSSC4, DNAH3, MPI, AXIN1, VPS54, SRFBP1, TTLL3, MEX3B, UBE2G1, CACTIN, MAP2K7, UNC5CL, CDPF1, EPS8L2, E2F7, NUTF2, PRPF3, E2F2, ZNF469, NSUN2, FGF18, MCF2L2, GATA2, TNIP2, XRCC2, WNT7B, MTHFD1L, CCDC124, C10orf120, SNAI1, MTERF1, SERPINB1, AMACR, VDAC1, GET4, GPN3, TIMMDC1, MLF2, C1QTNF8, ELF3, MED13, IFI27L2, TATDN3, GNG13, MKRN2, C10orf105, SOD2, IL20, LOXL1, AACS, SHH, SNX19, SSUH2, DHX37, FBLN2, IDH2, ACR, DYNC2I1, RGMA, IQGAP1, NQO2, ECE1, MTSS1, ATOX1, RIMKLB, SDHAF2, ATXN7L1, EZH2, IL27, USP4, SPRYD4, COL1A1, THRB, RAET1E, TRIM46, SARNP, RSPH1, ADPRHL1, FAM156A, SERPINB6, LRTM1, POLN, UBR5, A3GALT2, ZNF326, GARNL3, SEC11A, DAB2, DENND4B, PRR5-ARHGAP8, WARS1, PCNT, INTS14, SHOX2, RUFY2, WDR24, FGD2, BICD2, BRPF1, SLC16A9, TTC24, MCFD2, SETD1A, SOX8, CDA, PLEKHG6, PCBP2, PRKN, DOT1L, SMIM5, DNAJC2, CD83, ANAPC2, SDC4, FANCI, PRC1, ZNF34, GUCA2A, KLF10, ADA, NRSN2, COL1A2, CNPY3, GALNT11, NBN, TNFRSF8, KIF26A, EEIG2, MAPKAPK3, SCAP, SGCD, SLC35F1, MRPL38, DUSP8, MISP, RP2, ENSA, CHPF, SMIM19, ZDHHC19, NKD2, GP2, ELOA, TMEM64, MYO1D, PRMT2IP, NACC1, TRAPPC2L, PNKD, TUT4, ARHGAP39, FURIN, FCGR1A, PLK5, HES4, CALML3, PLXDC1, INPP5B, KCNMA1, ERI2, RARG, PXN, MRPL58, ELK3, LYL1, RNF41, ZNF213, SATB1, ATP5IF1, TYRO3, CHGA, MPPED1, SNTA1, TMEM200B, RHPN1, KRT7, FAM135B, TM4SF4, METTL15, ARPC5, POLM, RERG, RHOU, TTC7A, SEC14L5, KIAA1191, ZNF24, EVA1C, URB2, YWHAH, RHEB, SSBP4, CCT5, SBNO1, SPSB1, ST3GAL1, IFT38, CEP128, CBX8, FRMD5, PEX11A, CASP8AP2, ZNF771, VPS18, SULT1C4, ADSS1, H4C11, MGAT5B, SLC25A10, PHF21B, BICDL1, GHRHR, UBE2Z, NTM, PPP6R2, HOXC12, TIGD5, TSPAN15, CITED2, NRBP2, IRF2BP2, KLHL6, NASP, NFASC, MAN2C1, TLNRD1, GNA13, RAI14, FIGLA, PAIP1, FASTKD4, LATS2, NELL2, JADE2, EXOC3L4, RASA3, PIP4K2B, HPCAL1, LAT2, CEMIP2, ADGRE1, AP3D1, PTP4A2, SRGAP3, SPC24, WFDC12, SACK1A, DBF4B, BCL7C, NKIRAS2, SMAD6, IRX5, MOGAT1, UBP1, CYP46A1, CSRP1, ST3GAL5, UNKL, VPS4A, SYS1, LRRC28, TRIM2, CHST3, SF3B3, ARHGEF28, PSMG4, PPFIBP1, IRAK2, ALG10, DDX1, KLHL31, PDPK1, ADRB2, SF3B4, IL6R, TBC1D9, LYRM9, SCAF8, ANKRD46, ERVFRD-1, PPP1R3B, PDP1, ITGA5, CPSF6, HSPB1, WDR90, ARFGAP3, RBM12B, PDXDC1, DYNC2I2, MANEA, FAH, NT5E, TFAP4, NUP153, GOLGA6D, IRX3, EDEM1, PEAR1, HNRNPA2B1, MCAT, CC2D2A, PRDM15, SNTB1, SZRD1, STAT1, SLC39A13, PKP1, S100A11, ZNF579, EMP2, TINAGL1, CCDC85A, ID3, CIMAP1B, AKIRIN1, FIMP1, NBPF1, CDKN2B, WRNIP1, AKTIP, UBIAD1, ST6GALNAC1, CKS1B, TTC12, GPRC5A, CCNK, FANCD2, AVL9, SPTBN1, HMGB2, PTPRK, CD55, H4C1, GNPTG, SLC35E3, RCC1L, AUTS2, TNRC6A, CFAP126, RABGAP1L, ADAMTS7, SSU72, POU5F1B, ITGB2, LGMN, HECTD2, HDGFL1, LRPPRC, ELP5, CPT1A, PIK3R1, GUCY2D, TRIM56, SLC6A19, XXYLT1, RAB13, UBTF, FGD5, H2BC5, PRP4K, KDM4B, MMACHC, MAP2K3, ZBTB46, ACAP3, MROH5, DNAH2, PON2, ZFR, HSP90AB1, CDH1, NELFCD, HNRNPF, NSUN4, TENT5A, TIPARP, PTMA, ARL2BP, ASB2, CNST, ERMAP, SEMA7A, PDZD7, NCCRP1, CLTB, KCNJ12, C8orf76, LZTS2, ITPR2, IFT27, MND1, PRKRIP1, SF3A3, MRPL17, NIBAN2, DUS3L, PCK2, FOLR1, CHL1, PRKAA1, L1TD1, H4C2, HNRNPA1, KRABD2, TNS3, JUN, SPAG7, SPAST, TACO1, PIGL, BICD1, DRC2, RETREG1, STRA8, PPA1, LGR6, CD24, MAFA, FAF1, GTF2I, SOST, PPIL4, ZNF598, TDP2, PLEKHJ1, PIP5K1C, PLB1, SLC6A9, ABCB10, USP22, GPR3, CIB2, SMARCC1, TEKTIP1, KPNA2, HS1BP3, TSC22D2, SUPT4H1, PEX11G, H2AC6, RCOR1, MTDH, FLYWCH1, PSMG1, CALML6, MRS2, PPM1D, ALOXE3, PTGS1, ANG, MAPKBP1, LSM3, TMEM222, CHRM4, SNF8, NPM1, PACSIN1, LRRC24, MRPL44, RPL32, MED10, ISG15, TENT5B, ARAP3, TUT7, PABPC1, MESD, MRPS21, ZNF284, MAPK4, SFN, YWHAZ, CES3, S100PBP, HNRNPUL1, DMGDH, ANGPTL8, PTGES, EPS8L3, TARBP2, ARHGAP45, STIMATE-MUSTN1, KMT2D, SAP30BP, C5orf15, NOL9, ZNF496, ZNF184, RASAL1, PPP1R17, IQANK1, MIDN, STC2, HDAC11, CCNT1, MRPL20, RAB21, GOLPH3, NMNAT1, TMEM116, NUAK2, TFRC, FBXL4, SNRNP35, NPR1, EEA1, ZZZ3, DDB2, PANK3, JUNB, ITPK1, SKIL, GREB1, ABHD17C, COMTD1, ARRDC2, LYSMD4, THOC5, ANKH, CCDC134, TMTC1, NIPBL

Column: 41467_2020_19579_MOESM8_ESM.xlsx-Sheet1-Differential_quantitative_OCTFs_in_LC-MS_MS_88
Caption: replicates of MCF-7 and ADR O-GlcNAz chromatin that exhibited high correlations identified a total 19**5**  Supplementary Dataset 5
Genes (88): MED1, SIX4, NFIC, EP400, CDK2, PIAS2, FOSL2, SND1, MED17, BRD4, TFAP4, ELF2, HMGA1, PHF2, JUNB, JUN, ATF1, GABPA, HMGB1, HDGF, RBBP7, PML, CEBPB, RUNX1, RXRA, CBL, NFKB1, SIN3A, TBX3, FOSL1, PA2G4, BCOR, CALR, ZMIZ1, FOXP1, CBX5, PHF5A, TEAD1, GTF2I, FUBP1, PAX8, GPS2, JUND, REL, MLXIP, KLF4, RBM39, KDM1A, MAML2, NFIA, SP1, CCAR1, ARID2, KMT2A, FOXC1, MAFK, PAWR, STAT3, DOT1L, SP3, NCOA2, NOC2L, NKRF, NCOR1, SOX9, NRF1, CNOT2, ATF7, BTF3, DDX54, KLF5, PSIP1, TRAK1, STAT1, TRIP6, MEF2A, TCEA1, RFX1, PAX6, MED13, RUNX2, MEF2D, FHL2, FOXG1, ELF1, SUMO1, MAFF, HMGB2

Column: 41467_2020_19579_MOESM11_ESM.xlsx-Sheet1-Unnamed_13
Caption: performed COGC-seq with biological repeatability tests to investigate the genome-wide O-GlcNAc loci (Supplementary Fig. **8**)  Supplementary Dataset 8
Genes (1277): MRPS9, SMIM17, UPF2, TM9SF4, VRK2, TMEM74, HCFC1, RPL30, PRDM15, ZNF12, RSU1, VSTM2B, GRIN2A, TPR, HDGFL2, DHDDS, SNRNP200, ABTB3, CCNE1, TMEM131, SLC6A3, LGMN, CCDC191, GOSR2, ZBTB7A, LSM1, ZNF688, ZNF567, OSMR, UBE2N, ZFP64, AGAP3, TMEM235, USP29, PPP1R13L, TPRG1, ATF7IP2, CDIP1, TMEM127, DDX1, ZNF485, PODXL, HTR1F, BANP, TLE4, FSD1, NUBP1, CALCOCO1, SHKBP1, APEX1, CALN1, ZW10, FCSK, COPS7B, HAPSTR1, ZBTB38, CNOT6L, TSLIG2, ZFAT, ADAT2, ATP5PO, ZNF648, CYREN, ABCC5, MTMR4, CADM2, NDUFAF1, MTR, PSMD2, OR5H6, STK17A, REV3L, HSD11B1L, OR5A1, ERCC4, LARS1, ACBD5, DAB1, HSPB8, NFATC3, KCNIP4, SC5D, PPCDC, SNTG2, C1QA, CNTNAP5, ATXN7L2, PHF19, ZNF416, IRF2BP1, STMN3, NDUFB5, GCNT3, LGSN, GSN, CNOT4, BAP1, SLC39A10, ATP8B2, E4F1, PEBP1, PHF12, CWF19L2, CDK12, ESCO2, ELAVL2, CATSPERG, ST3GAL1, NMS, LRP1B, BIN1, GAP43, EIF2B4, RYR2, POLR1B, ADAMTS2, ARHGAP44, CCNG1, ACTN4, USP39, PPP2R3C, MYOM2, MAGI2, ERN1, EYA1, ZNF141, RGS12, DDX23, DPP6, NDST3, CHCHD4, OR52N2, RNF180, EXD2, CD96, INSIG2, ASXL1, RAB29, PHLDA2, CTSA, CC2D1A, PPP2R3A, HCN1, OR5AN1, OSBPL11, AUP1, FAM171B, AQP11, BUD13, CA8, BCAT2, TRIB2, DNM1L, PPP1R12C, RPL12, NUP153, SH3BP5L, CA10, ZNF250, LRRN1, NDUFS3, BAGE3, KMT2A, TMEM132B, NCOA2, AHSA1, NUF2, ZNF628, NUTF2, PDCL3, NOSIP, RBFOX1, CNTNAP2, ECH1, RRM1, RIMS1, MAFK, TOX, INSL6, FAM114A2, RPL23A, VWA3B, CDH18, POGLUT1, CPEB4, GRIN2D, NFKBIB, PCP4, NTM, ZNF24, ZNF461, WDPCP, PHF23, SNX27, TCN1, GPR108, OR8K3, CACNA1E, ZNF621, KHDRBS3, MBD6, PRELID3A, GNA11, ADNP, UBAP2, EDEM3, NRL, RABL2A, OR11H12, SRGAP3, PPDPFL, PPRC1, SYNDIG1, RBX1, GGPS1, CDK5, LMTK3, MED15, CDH4, ZNF706, CFL1, LETM2, ADAP1, ZDHHC14, SBNO1, STMP1, IER5L, MRPL45, E2F6, KCND3, ZNF189, THSD7A, CALM1, MTDH, HRH2, TFEB, RNASEH2C, MGMT, TRIOBP, TESK2, FOXN3, SENP1, ZNF500, RASA1, ZIK1, FAM222A, WDR37, MYLIP, GLCCI1, FDXR, TIMM22, MRPL1, ITPR3, DCTN2, C19orf53, SORCS1, SNAPC2, BLOC1S5, TTBK1, LY86, AHCTF1, COPB2, PRKD3, TMEM143, RPGRIP1L, SNRNP35, ZNF317, PRCC, OR2M4, TRIP4, SZRD1, CBLN1, ZNF540, SENP6, SUCLG1, UBAP1, EIF2B5, ZNF790, ZNF331, ZNF221, FTSJ3, PHLPP1, LARGE1, ESR1, TRAPPC3, SYMPK, ALDH1L1, MYADM, CADPS, TBC1D31, ZNF451, OSTF1, SMARCAL1, STX16, NSMCE2, PTBP1, TRABD, ETS1, PPFIA3, CRPPA, METTL8, PRKCI, GRWD1, LRP12, MXI1, RNASE12, ACTR3B, LNPK, AUTS2, LRFN5, SLC68A1, SEMA3D, ZNF354C, HEXIM2, EPS15, ACP6, CCDC59, RBBP6, CLP1, GGA1, GABRB2, PAFAH2, HS3ST4, PHF13, GTPBP2, THY1, RAD51AP2, TNPO2, GBE1, MTRF1, COLEC11, PHB1, TMEM233, STRADB, ZNF827, GADD45B, ZNF284, EXOC6B, KAT7, SGCD, DEFB115, AFG1L, GRB2, MRPS23, LYPLA1, DYNC2LI1, ZBTB11, SEC22A, TTLL11, SH2D6, CASR, NOS3, PSKH1, C4orf33, MGRN1, ZBTB1, ZNF2, SLC16A5, NICN1, HIKESHI, SLC24A2, LDLR, FZD10, SLC27A4, AKIRIN2, MRGBP, CORO1C, CNEP1R1, DAB2, ZNF32, DCAF10, FBXO38, TXNDC9, C4orf46, VPS11, FEM1A, EPB41L5, RPP40, ETV1, OR10S1, DCLK2, ZNF850, FABP5, RAB5C, GSPT1, TTC31, F13A1, FLT4, TOR1AIP1, PANK1, YJEFN3, ODR4, LRIG3, SOX14, LYRM4, TDRD3, TPK1, MUC16, IRX1, FOS, CSTF1, OR6C68, SETMAR, BTRC, OXR1, HMG20A, NR3C2, ACVR2A, RNF121, IARS2, TMEM217, HIP1R, INSIG1, AURKAIP1, AASDHPPT, HCFC1R1, ALMS1, MAP2K3, ADD3, SMPD3, IGSF8, POLR2E, ADSS2, ZNF200, LTA4H, SLC35B1, KHDRBS2, MIMS2, VEZT, CENPT, DHX30, GSK3A, SMCR8, HAX1, RAD51B, AIDA, TMEM38B, PLXNA4, CFAP418, ZNF768, NCAM1, PSMB5, SAP30, RASGEF1A, GARNL3, ZC3HC1, GDAP1, DMAC1, MAF, ZNF337, JARID2, DFFA, ZNF230, KRABD5, CTNNA3, EXOC4, ARHGAP19, FAM120C, SLC35D3, ADAD1, SH3BGRL2, NRXN2, ZFAND2A, ZNF529, PPP1R12B, UBE2I, BTG3, PLEKHH3, ACAN, ACSM4, CWH43, RPS6KB1, SORCS3, SPRY3, DPM3, CDK9, XKR9, WDR59, CFAP99, FASTKD1, RAB3GAP1, RORB, TSHZ2, VIPR2, CNTN6, TENM4, OLFM2, KLF3, METTL6, EIF1AD, SPATA31D1, RPL7, DNAJC12, WASHC3, CEP170B, EXOSC7, HDAC8, CD180, PAK5, GATB, SMG8, ABCB8, PAX1, ITPR1, TOP2A, RAB1B, AP2M1, HIGD2A, DCD, ANAPC5, SNX16, APBA3, C10orf143, TRMT1, GRM7, DEPDC1, GTF2I, DNAJB2, TAFA2, C19orf67, FIZ1, SELENOK, MCF2L2, CMAS, IGF2BP2, ZMPSTE24, ZNF749, POLK, BMS1, TUB, LIMS1, HOOK2, IFRD2, NAA40, DPP10, CHD6, SLMAP, RPS3, SMARCA2, ZBTB20, FEZ2, BOD1, RBL1, KLF10, ADM, MAFA, ERF, IHH, HS3ST1, CADM1, PEMT, SART3, KCNK9, PAGR1, ZBTB40, DCAKD, ZNF143, ZNF716, NRN1, SLC17A7, LCE5A, TMEM59, GRN, USP5, DESI2, ZNF460, METTL17, CBLN4, CPXM1, IER2, OLFM4, RPH3A, RAB6A, KATNB1, COQ7, KIF4B, SPTB, COMMD9, MAGI3, AP2S1, PRPF31, TLE1, XPNPEP1, RALGAPA2, MORF4L1, ACO1, HHLA1, SHISA6, GID4, NTHL1, SALL1, DAAM1, CYRIA, C16orf82, PELI1, SEL1L, HTR1B, SLC25A53, CYP11B2, PPP1R7, GRIA1, ARV1, SLC38A7, CAMLG, ADGRB3, FOXB1, MYORG, SBK1, HELZ2, COL22A1, DNAJC14, GRPEL1, BARX2, TSC22D1, AGBL4, ASCL4, PSMD12, RDH14, CTNS, ZNF14, SPRYD3, EMC3, TP53TG3, SHARPIN, NXPH1, NUMA1, GFUS, XYLT1, ACAD8, LAMP5, PTPN11, INTS4, ANKS1B, SAMD12, TSEN15, UNC79, MCM10, NUP205, PLA2G10, SLC30A8, MED24, VPS51, SPNS3, TNPO3, SCGB3A1, AHCYL2, CES1, SUGP1, PUM3, FAM78B, CFI, TRIB1, DNAJC8, PCDH18, PROM2, ATP6V1H, WDR47, CFAP61, WBP2, RPRD1B, DNAAF9, LEMD2, GBA1, TBL3, TMEM33, NFKBIA, NUDCD1, UTP18, RPL18A, DEAF1, POC5, TMEM160, TF, CCDC85B, TRPC4AP, TBC1D32, KPNA2, C2orf69, CEP57L1, FOSL1, FAF2, CCDC60, ZYX, ARAP1, CFAP65, ACTN1, MYBL1, GYPC, APH1A, MAML3, SLC25A44, TMEM167B, CDK5RAP2, RAB8B, LSAMP, TMEM132D, CNTN4, EYA2, PSMD11, SH2D4B, RPS21, IPO8, PNPO, PRR14, NUP214, ADCY2, PLAA, ZNF235, STK25, AMER3, YWHAG, ADAMTS16, CRTC2, ZFYVE1, PSMG2, NRDE2, PSMC3, RNF145, ECSIT, ZNF133, NREP, ZNF875, ZNF492, SMUG1, DYRK1A, LMNA, UCKL1, ZNF205, ZKSCAN2, OSBPL9, DDX18, PHACTR3, NXT1, DEDD, INTS9, TFAP4, NRXN3, ZC3H11A, IRX6, GARIN6, ST8SIA2, LMBR1, PTPRD, SEMA6A, NOP53, PSMC5, POFUT3, RFX1, ADCK1, ORMDL3, PTGER2, UCK1, ALG10B, BROX, UBALD1, CHCHD6, PCDH10, NCOR2, AP2B1, RRP9, MYO1F, ZNF345, FUT2, SLCO3A1, SMIM13, ZNF45, GUSB, MEF2C, NDC1, SYNCRIP, C1orf159, ARPP19, SLX4IP, MAU2, TXLNG, TFPT, TESMIN, EXOSC2, EEF2, UBAC1, UQCRFS1, BUB3, EIF4EBP1, DPH2, LHX5, SNAPC3, MED30, OR52K2, ZNF699, NDUFS2, IGSF21, COX17, CCDC174, ATG14, TMEM120B, AIRIM, MON1A, CCDC185, STMN2, CD86, EN1, FIS1, RPH3AL, ASAP1, OR1M1, FEN1, ZSCAN22, UCN3, TMEM182, TNR, SLC17A5, ZFP14, RBBP9, CNOT10, ATL3, PANK3, NUP107, FIGN, GALNT2, CDH6, TPGS1, TMEM263, ZNF155, SIRT2, SLC4A2, ZNF783, ZNF689, TTLL9, RGS6, ZKSCAN5, ZNF565, HOXA4, RPS19, MUC1, SKP2, PAF1, DHX35, CACNA2D4, SDCCAG8, ZNF735, BUB1B, PROKR2, BASP1, N4BP1, STX4, RACGAP1, NPHP3, METTL1, YIPF2, XPO6, PIM1, MMP16, DDX49, ZNF774, MAP3K7, LRRC3B, RNF10, C10orf105, PXDNL, CEP41, A1CF, CSDE1, KIF13B, MORN4, NTAN1, CTDP1, WASF2, ZNF569, MED11, UNC13D, ABCB9, ADGRL2, PLOD2, ERGIC1, DPF1, NPY2R, EEF2K, CLPP, ARMH3, USP31, CLN3, TIMM9, HACD2, ZNF584, TAS2R39, SNED1, ANO3, LIN37, SPATA6, TSPYL5, SFRP1, SPOPL, DENND1A, ZNF691, TOX3, TSPAN4, NANOS2, EIF2B1, NMT1, HDAC5, SOX9, ACTR3C, SRSF6, GPR137, INTS5, PTMS, MRPL44, KRTAP10-2, MYEOV, CCND2, TNIP2, TOR1B, CD83, ZFYVE26, ZRANB3, RIOK1, MTRF1L, FAM193B, USF1, EMB, THAP1, VHL, ALK, RPL27, C2orf92, BACE1, NUP54, GCFC2, ZNF274, SCFD1, C16orf95, GPATCH3, CACNA2D3, CCDC77, DTNBP1, WDTC1, CELF2, GSTZ1, DAZAP2, LRRC14, ZCWPW2, UBE2V2, FLRT2, TIPRL, RALBP1, SRL, FAT3, TMEM252, RABL3, CEP162, ISY1, LRRC7, FDPS, WRNIP1, RBBP5, BAGE, BEND5, SLC15A4, ZNF527, NRDC, LAMTOR2, RPS6KB2, LYRM7, FARSA, LUC7L, ABI1, BRIX1, CNOT9, GLRA1, TSNAXIP1, THAP10, ZNF219, TCF3, ZNF536, C12orf56, WNT7B, SP4, STXBP6, CHEK2, CCDC150, TEPSIN, CCDC167, CYP2A7, UBE2D1, TMEM102, SMIM29, IMPG1, ID4, RANGAP1, MBD3L1, THAP11, NGF, SPC25, CLSTN2, LRPAP1, UNKL, UNC13A, ABT1, DNAJC1, TPTE, ATP5PF, CLNK, OR2T2, PLEC, FBXL19, EME1, TARBP2, TRIM43, TMEM245, JPH1, TMEM101, ZNF417, STAMBP, ADRB3, FBF1, TMEM94, AKT1S1, NUB1, NDST4, ELOC, UBQLN4, LOC389831, EEF2KMT, NFKBIE, RETNLB, CPLX2, TMUB1, DERL1, STAU1, ZFP91, ITGB4, ZNF383, GPR39, MRPL24, ZNF226, CASP12, ACKR3, PNPLA6, CPNE7, TAS2R40, EEF1A2, TSN, TMEM69, TTC39B, ZNF444, OPCML, HACE1, CRBN, ZMAT5, NPRL2, L3MBTL2, METTL26, MFN2, DSTYK, LYPLAL1, UBE2Q2, ZFTRAF1, ERH, MAP1LC3B, NPHP4, MRPL36, DNAAF3, C2orf76, FBXO48, IRF4, POLR3K, TBC1D14, PRIMA1, PITRM1, PRKCSH, ALG10, IMP4, FRG1, MBD5, PNKD, PPP2R5B, CMKLR1, UBE2Q1, TEDC1, MFN1, CREB3, SOX13, AIP, GAB1, M6PR, TBPL1, DAGLB, ZBTB7B, MITF, STMN4, CLPB, ZNF165, LRRC41, MRPS22, DUS3L, PPIP5K2, PRKN, ERCC1, FEM1B, NKIRAS1, PXN, DDA1, FAM53C, TRIM48, PSMC4, TMED10, DHRS7B, C8orf44-SGK3, PTGER4, DENR, UFD1, MRPL11, TRAPPC13, ADO, SRRM4, FAM135B, OR4C15, SPATA2, SIRT4, SMIM24, NMUR2, SUPV3L1, NCLN, ZNF829, RETSAT, POLR2A, TLE2, ESPL1, TNFAIP1, CTIF, ZNF384, FBXL12, PPP6C, PHACTR1, NGLY1, ENTREP3, CLSTN3, EMG1, AJAP1, PABPC4L, ZNF354A, CSMD1, CNPY2, OR7D4, FAM181B, ZNF568, QRSL1, PACRG, TMEM178B, TBC1D23, GPT2, ACTB, PPP1R3C, TLE6, HOXB3, CEP350, DPAGT1, ZNF224, FAM8A1, FOXQ1, COL12A1, MED27, CNOT1, C12orf43, C8orf76, C19orf44, OR4D6, GMPPA, OVCA2, LMAN2, GPRC6A, HDAC4, CTF1, POLR2K, TMA7, TLE3, AJUBA, ELP6, ST3GAL2, CCDC124, KLHL26, CLHC1, TRAM1L1, SLC9A4, CCDC163, KCNK12, ICE1, ALKBH8, COX16, ATF7, TMEM115, NFXL1, DNAH14, HSPA13, IRF2, FHIT, INCENP, SLC5A7, ACTR8, PCM1, KANSL3, FNTB, GABRG2, SPEF1, MCM6, TCEA2, PTPRS, LYSMD1, FARS2, HTR3A, VRK1, HMOX2, RPL32, CA11, MED23, YWHAH, TACO1, DHX33, LHFPL7, GLIPR2, RPIA, CARM1, THRAP3, ERP44, ELAVL4, FBXO46, CAMKMT, SCAMP3, UBR2, ZNF268, KLHL24, PIGU, CEP128, ECI2, WNK1, DCP1A, GRIA4, USP7, NDUFA7, CENPX, AAK1, RAD18, WDR24, CYP4B1, ZNF785, CCDC90B, COX7C, NCKAP5, KCNQ5, MC3R, EFNA5, KIAA0930, MEGF6, BAHCC1, CLEC16A, MAX, SSR1, OLFM3, PSPC1, CHMP4B, MYO10, AADAT, GALC, PTPRT, SSR2, NOS1, DNAJC17, ETV2, HEXIM1, CCDC146, SNX33, TRAF4, UQCR10, OPA1, LRRC4C, AKR1C8, UBE2H
